Source: Rummagene, which extracts columns of genes from supplementary tables. Genes are given as human symbols even where the study used another organism, and not in the table's order.

Genes (20): HACL1, ABCD3, FOLR1, ACADM, GNS, FLOT2, CD81, NCEH1, HM13, MBOAT7, HLA-A, SLC44A1, DDOST, GPAA1, ACAD9, MGST3, EGFR, DEGS1, LAMP2, BST2
Column: biomolecules-11-00375.nxml--Protein
Caption: expressed proteins among the six groups compared to the 0-h control. As shown in **Table 2**  List of downregulated proteins from control and SiO2 NP groups of HepG2 cells by the exposure time associated with the biological pathwayControl (h)4MitochondriaCAREVPS35DNM1LCell Cycle CheckpointTPRUBE2NPRKDCMDC1PCH2PIP30CDK1NSUN2RCC2MARE1NU107MRE11PSD13PTN11PCNATP53BZW10DNA ReplicationTHOC4NUCKSMCM6DHX9MCM3RIR1RBM14RFA1DUTNP1L1DPOE3PRI2PURADPOLASpliceosomePCBP1RBM25DDX42U5S1RUXETHOC3LSM8DDX46SR140SPF27SNW1ROA3DDX23PR38BCarbon metabolismPFKAMENOAACOCPFKAPIDH3APGPODPBIDH3BALDOCMAOX

Paper: PMC8000044
